Paper: PMC11157727
Gene lists read by software from the paper's tables and supplementary files (Rummagene). Names were converted to human gene symbols, whatever the organism studied; row order is not kept.

Column: 40246_2024_Article_630.nxml-Table_2-Gene
Genes (6): CDH23 GPSM2 MYO15A CDC14A TMC1 TRIOBP

Column: 40246_2024_Article_630.nxml-Table_3-Gene
Genes (13): OTOF S1PR2 MYO3A USH2A MYO15A USH1C OTOG CDH23 MYO7A TRIOBP TPRN MYO6 OTOGL
